Paper: PMC5695635
Source: Rummagene, which extracts columns of genes from supplementary tables. Genes are given as human symbols even where the study used another organism, and not in the table's order.

Column: pgen.1007071.s003.xlsx-JLIM_FULL-Unnamed_2
Caption: available in S2 Table and the full output (including non-causal associations) are available in **S3 Table**  All SLE associated cis-eQTL associations by the JLIM pipeline–causal and non-causal associations.SLE associated cis-eQTL associations deemed to be causal as defined by the JLIM pipeline (this is the output from JLIM). The lead SNPs from the Bentham and Morris et al 2015 GWAS in persons of European descent were functionally annotated by cis-eQTL analysis in the Geuvadis RNA-Seq cohort in lymphoblastoid cell lines using RNA-Seq quantification profiled at five resolutions (gene, transcript, exon, junction, and intron). Only SNPs reaching genome-wide significance, not conditional peaks, outside of the major histocompatibility complex loci, and with minor allele frequency > 5% were included leaving 38 SLE lead SNPs in total. All SLE loci were densely imputed to the 1000 Genomes Phase 3 Imputation Panel as described in methods. All 38 loci (+/-100kb of each lead SNP) comprised a nominally significant cis-eQTL (P<0.01) for at least one gene within +/-500kb of the lead SNP at each resolution of RNA-Seq. Evidence of a single shared causal variant at each locus was assessed using the Joint Likelihood Mapping (JLIM) algorithm as described in methods. Causal cis-eQTLs are defined where the disease association is consistent with a single shared effect for at least one cis-eQTL (P<0.01 and JLIM FDR adjusted P<0.05).(XLSX)  Click here for additional data file
Genes (398): GLS FDFT1 DEF6 FCGR3B PCP4L1 YOD1 SLC5A2 ABHD6 IKZF1 INCA1 PTPN22 YPEL1 GSE1 LYST RNH1 STAT4 ERBB4 KCP CIITA LRRC18 ICAM4 DHCR7 FABP6 ULK3 EMC8 PXK CRACR2B UBE2L3 ERO1B DNMT1 DNASE1L3 BET1L MINK1 FCRLA FIGNL1 DEFB131B RIC8A METTL2B POLR2L PDHB CCNJL OPN1SW BLK ARFGEF3 F11R TSPAN4 TMEM273 COLGALT2 FCER1G SMG7 FCGR2B MUC6 AP4B1 SPDEF CLK3 PSMD13 ANXA6 CFAP126 EDC3 ANKS1A TEKT5 MYBBP1A IL12A ENO3 SMO ZNF300 AP2A2 KAT8 GCA ILF3 COX4I1 FLNC RDH8 ATP10B IFITM1 FAT2 NID1 SLC35G5 SLC36A3 BRAP CUX2 C17orf114 ICAM1 FCMR WDFY4 FSTL4 SMIM3 KCNJ1 LMNTD2 HRAS HIC2 SMC4 ARHGAP30 CTSB KRABD5 MYO1B AHCYL2 SCUBE3 TAX1BP1 TSPAN33 ETS1 ATXN2 FCRLB GATA4 ILRUN CLMB TMED1 SOCS1 HILPDA SCHIP1 CCDC116 ZNF646 EIF3G PAMR1 CDKL3 ITGAX NADSYN1 RGL1 IFITM2 EDARADD CDKN2D BCL7C KRI1 PSMB6 KCNJ5 TNPO3 PPAN-P2RY11 CCDC136 DEAF1 SLC9C2 CXCL16 SCAMP2 ZFP3 ACAD10 DRD4 GPX3 GPR137B VKORC1 PHRF1 CEND1 FAM107A NDUFS2 ATF6 SCAMP5 DYRK3 USP6 IRF7 PGGHG CYP1A1 PHETA1 YDJC LRRC56 STAT1 SKP1 RIMBP3C PWWP2A CAMTA2 C4BPB EPS8L2 SLC52A1 ARHGAP22 DUSP12 GNG4 FLNB BLTP3A GM2A TNFSF4 CDC37 ZNF843 PRSS53 IL24 QTRT1 PFN1 NMNAT2 XNDC1N SDHC TSEN15 SETD1A ICAM5 RPS10 HSD3B7 PPIL2 DPP4 XTBD1 FCAMR PKP3 VSTM4 B4GALNT4 ZPBP NECTIN4 GINS2 KEAP1 LAMC2 KIF1C PHTF1 IKZF2 ATP6V1F SIGIRR MAPK1 DDC SDF2L1 TTC1 CTF1 RASSF7 SPMIP7 BCL2L15 ZNF232 FUS RAVER1 NUBP1 TGFB1I1 MTMR9 PPCDC IL19 KCTD6 NIT1 TCP11 RABEP1 ZNF668 PRDM1 CCDC69 NEIL1 PPP3CA ATG4D TOMM40L PDHX APIP RNF167 NAB1 TALDO1 ALOX15 VDAC1 ARRB2 ZBED8 BCKDK PIDD1 IL10 CD44 GATD1 ATG5 TRIM59 SYNPO RMI2 DNM2 IFNGR1 KRTAP5-9 CHRNE MPI IRF8 SCIMP LOC400499 RPP14 SLC36A1 ITGAM OLFM2 USP21 MYOZ3 NCF2 VWC2 RTN4IP1 RUSF1 SPAG7 TVP23A UBE2B UBE2G1 ZGLP1 DCTN4 KLHL20 CHID1 NLRP6 HSPA6 HTD2 IFITM3 PTDSS2 SLC25A22 SH2B3 CSK FLI1 QRSL1 RBM22 ANO9 SNRPC GLT1D1 MAN2C1 ARMC5 B4GALT3 DCLRE1B PFKFB2 STRIP2 RPP25 PPARD SLC44A2 PIGR SLC25A11 JADE2 FAM167A SPAG16 CABCOCO1 CDHR5 EMP2 BANK1 C5orf15 PPP2CA MAPKAPK5 SIN3A C3orf80 IFIH1 PDE4A DEDD SCT PLD2 CALU PRSS36 TAF11 RSBN1 CYP1A2 TNIP1 ZNF594 SLC1A2 NR1I3 ANKRD45 RNF121 SPNS2 RPLP2 IFT80 PELP1 PYCARD MED11 FCGR2A ZNF76 PFDN2 ICAM3 PPOX ZFYVE26 JAZF1 CRYBG1 TMEM191C UFC1 ORAI3 PNPLA2 GARIN1A MPZ TMEM80 SHFL SIRT3 COMMD4 FAM219B PRDX6 EIF2D ARID5B MAGI3 KRTAP5-8 HIBADH CD151 ZNF365 TSTD1 RAD51B CREB5 NEIL2 TNFAIP3 ITGAD ALDH2 PERP PPAN DEXI STX4 C17orf107 TCF7 ARPC5 KLHDC9 COX5A STX1B TYK2 SPNS3 ARID3B IRGM P2RY11 MAPKAPK2 PTTG1 XKR6 SHANK2 FBXL19 TRIM72 CLEC16A B3GALNT2 C19orf38 TOP3B RTKN2 PRMT2IP PPM1F SLU7 GP1BA ANGPTL6 MRPL4 SLC15A4 IRF5 USF1 HIPK1

Column: pgen.1007071.s003.xlsx-JLIM_FULL-Unnamed_3
Genes (399): PRSS36 SMIM3 FCGR2A RASSF5 TNFSF4 FCGR2C MAGI3 GINS2 ICAM1 NUBP1 YDJC KRABD5 BLK SPMIP7 SLC35G5 CYP1A1 PHTF1 TCP11 OPN1SW ANXA6 IRGM SHFL ZNF843 IL19 NADSYN1 SLC25A11 KRTAP5-9 BLTP3A CREB5 CLMB JADE2 ZNF232 KCP C4BPB CCDC136 ARHGAP30 SCAMP5 PDE4A VDAC1 RTN4IP1 PTPN22 FCRLA MPI SMG7 KLHDC9 GCA METTL2B ORAI3 IFITM3 TMEM80 RABEP1 COX5A FABP6 RSBN1 SPAG7 PRDX6 CCDC116 PTTG1 IL12A MAN2C1 KRI1 CRACR2B DHCR7 GM2A CHRNE PYCARD JAZF1 BCL7C PPM1F ERO1B SIGIRR ULK3 STRIP2 VSTM4 NR1I3 SRGAP2 PELP1 CEND1 LAMC2 TRIM59 PPAN-P2RY11 KLHL20 KIF1C CD151 XKR6 STX4 ALDH2 GP1BA EDARADD TAX1BP1 IRF7 F11R TCF7 C19orf38 UFC1 SCHIP1 HSD3B7 PSMD13 PFN1 MPZ SDHC QRSL1 RAVER1 SLC36A1 MINK1 ZFYVE26 IFT80 SPAG16 LYST VKORC1 APIP ALOX15 MYBBP1A FSTL4 FCRLB FBXL19 BCKDK ANGPTL6 PPP3CA PWWP2A GATA4 DCTN4 RUSF1 ICAM3 FCGR2B SLC15A4 ANO9 RNF121 EIF2D DEAF1 FUS SLC1A2 RPS10 PPARD SLC9C2 IFITM1 CAMTA2 NCF2 ICAM5 PLD2 PKP3 SLC5A2 DNM2 NIT1 NAB1 RDH8 SOCS1 USP21 TMEM273 FAM219B BANK1 TMED1 CD44 ARID3B PPCDC SNRPC IFIH1 RIC8A MYO1B LOC102724197 SCT DUSP12 RTKN2 CSK SLC25A22 GPX3 B3GALNT2 ZBED8 SIRT3 ACAD10 SKP1 B4GALT3 ARID5B GATD1 C17orf107 PIDD1 TNIP1 CDHR5 FCAMR LMNTD2 FAM167A MAPKAPK5 COMMD4 SMO CDKN2D PERP AP4B1 TALDO1 CABCOCO1 SLC52A1 PSMB6 MED11 ZNF594 SHANK2 DNMT1 KRTAP5-8 ZNF646 ENO3 DYRK3 FLNC OLFM2 PHRF1 PTDSS2 SCIMP FLI1 HRAS TGFB1I1 ARMC5 ZPBP UBE2B SETD1A FIGNL1 PHETA1 ARHGAP22 CYP1A2 COX4I1 ZGLP1 DDC CFAP126 PDHB PCP4L1 FLNB TSPAN33 FCMR HSPA6 CIITA IL10 SLC36A3 XTBD1 SMC4 ATP6V1F SLU7 STX1B EMC8 GARIN1A SIN3A RPP25 PPIL2 ZNF76 ARPC5 ERBB4 HILPDA CDKL3 DEXI CTF1 TEKT5 MRPL4 SPNS3 PRMT2IP ICAM4 IFNGR1 DEDD AHCYL2 USF1 ARRB2 BRAP CLK3 PPOX BET1L IRF8 DNASE1L3 ATG5 TTC1 TNPO3 STAT4 IKZF1 ETS1 NMNAT2 HIBADH COLGALT2 USP6 NEIL2 ATXN2 ITGAM SPNS2 FDFT1 RIMBP3B FAM107A TSEN15 NDUFS2 ZNF365 EPS8L2 NLRP6 ZNF668 ILRUN SYNPO SDF2L1 LRRC56 PDHX KAT8 TRIM72 ATF6 B4GALNT4 HIC2 DEF6 RIMBP3C GLS ANKRD45 POLR2L C3orf80 INCA1 AP2A2 ZNF300 DPP4 IKBKE MYOZ3 ATP10B WDFY4 LRRC18 EDC3 CLEC16A KCNJ1 UBE2L3 FCGR3B MUC6 GNG4 MAPK1 CDC37 CHID1 EIF3G VWC2 RMI2 GSE1 ZFP3 TSPAN4 CALU SPDEF TNFAIP3 FAT2 C5orf15 NID1 YPEL1 TVP23A PPP2CA DCLRE1B CCDC69 IRF5 QTRT1 KEAP1 ANKS1A RNF167 PFDN2 PRSS53 RPP14 STAT1 NECTIN4 SCAMP2 ITGAX PPAN DRD4 SCUBE3 RNH1 RASSF7 PIGR CUX2 CTSB RBM22 MAPKAPK2 RGL1 SLC44A2 ABHD6 RAD51B IFITM2 YOD1 IL24 CCNJL TOMM40L TSTD1 TOP3B ITGAD NEIL1 EMP2 RPLP2 MTMR9 KCNJ5 ARFGEF3 CXCL16 ILF3 TMEM191C PNPLA2 BCL2L15 GPR137B FCER1G TYK2 PXK PAMR1 KCTD6 IKZF2 PGGHG SH2B3 GLT1D1 TAF11 PFKFB2 HIPK1 ATG4D S1PR2 P2RY11 PRDM1 UBE2G1

Column: pgen.1007071.s007.xlsx-Merged-Unnamed_2; pgen.1007071.s007.xlsx-Merged-Unnamed_3
Caption: a subset of expression elements. The full results of this analysis are found in **S7 Table**  Results of linear mixed-model to test for heterogeneity in cis-eQTL signal across different RNA-Seq profiling types.Results of mixed-model approach to test for heterogeneity in cis-eQTL signal across different RNA-Seq profiling types. Associations are classified as having a causal cis-eQTL at gene-level or not and are broken down by RNA-Seq profiling type. The number of causal targets refers to the number of transcripts, exons, junctions, or introns are deemed to be causal at the corresponding profiling type. Chiseq is the Chi-squared statistic following a likelihood ratio test between the systematic model and the model of heterogeneity. Systematic model: SNP allele dosage main effect and two random effects terms indexing each individual in the data set and each target in the gene. Heterogeneous model: containing the same terms plus a set of fixed-effect SNP dosage × target ID interaction terms. DF: degrees of freedom. P-value: P-value of likelihood ratio test for heterogeneous model. All P-values were corrected by Bonferroni multiple testing correction. Associations with PBF < 0.05 were deemed to fit the heterogeneous model. Table is sorted by P-value.(XLSX)  Click here for additional data file
Genes (115): EFCAB13 LNPEP POLR3H PPIL3 CD58 DGKQ SNAPC4 EEF1AKMT3 ILF3 ERAP2 TMEM87B CARD9 IL12RB1 TNFRSF14 TBKBP1 PDE4A ZC2HC1A USP34 GSDMB DHX40 FAM114A1 TMBIM1 DNM2 FADS3 SGF29 RGS14 ERAP1 ULK3 TNFSF14 PKIA CREM TUFM SLC22A5 FDPS SLC9A3 IL12A CIMAP1B ACO2 ASH1L NDUFAF1 OCIAD2 TEF TNFRSF1A PARK7 AHI1 TMEM80 RPS26 C18orf54 IRF5 FAM167A CAST SPNS1 BOLA2 PDHB OGFOD2 CCDC88B DUSP16 CFLAR LTBR WDFY4 ELMO1 STAT6 SYNGR1 UBASH3A CTSH ZPBP2 TNIP1 TSFM RMI2 SUOX SP140 EIF3CL SCAMP3 FADS2 RASGRP1 CLEC2D PDGFB CD226 BLK SP140L PNKD EAF2 TMEM258 CS COG6 DLD CDK2AP1 IQGAP1 MEI1 APEH INTS11 CD40 SP110 PXK ITGB3 FANCA IQCB1 FKRP SMARCA4 DEMA1 EIF3C IL2RB ADCY3 FADS1 TNFSF11 TMEM116 TYK2 IL6R NADSYN1 SANBR MPI TRAF3IP2 MIEN1 ORMDL3 SNX32

Column: pgen.1007071.s009.xlsx-Autoimmune_loci_with_GW_sig-Unnamed_2; pgen.1007071.s009.xlsx-Autoimmune_loci_with_GW_sig-Unnamed_3
Caption: autoimmune risk loci reached genome-wide significance—owing to the stringent Bonferroni multiple testing correction adopted (**S9 Table**)  Candidate causal cis-eQTLs of autoimmune loci with genome-wide FDR q-value.All candidate causal cis-eQTLs detected in the GWAS-eQTL integration passed a genome-wide significance FDR threshold of 5%.(XLSX)  Click here for additional data file
Genes (114): TMEM80 PDHB DNM2 RASGRP1 TBKBP1 FADS1 APEH DUSP16 PPIL3 IL12RB1 CCDC88B SANBR PKIA MPI DEMA1 TMEM87B EIF3CL SUOX TNFSF11 EFCAB13 ERAP1 CFLAR SGF29 PDGFB POLR3H SMARCA4 CS CDK2AP1 TRAF3IP2 WDFY4 IL6R PXK ZC2HC1A TSFM CD58 EIF3C IL2RB SPNS1 FAM167A PARK7 TMBIM1 SNX32 CLEC2D CTSH LTBR IQGAP1 NADSYN1 SYNGR1 ILF3 ULK3 EEF1AKMT3 OGFOD2 TBX6 SNRPC DLD CAST TUFM RMI2 ZPBP2 TMEM258 TNIP1 TNFRSF1A TEF CIMAP1B IQCB1 ORMDL3 FADS3 SP140L SLC9A3 AHI1 RGS14 BLK TNFRSF14 DGKQ ACO2 FAM114A1 INTS11 SLC22A5 SP140 DOK6 CD40 PDE4A TNFSF14 CARD9 FKRP EAF2 IRF5 DHX40 LNPEP COG6 FADS2 ELMO1 NDUFAF1 STAT6 SP110 C18orf54 CD226 BLTP3A IL12A FANCA ERAP2 ADCY3 MIEN1 TYK2 PNKD GSDMB ITGB3 USP34 MEI1 UBASH3A ASH1L SNAPC4 CREM RPS26
